Source: Rummagene, which extracts columns of genes from supplementary tables. Genes are given as human symbols even where the study used another organism, and not in the table's order.

Genes (8): SUGP1 FAF2 SAMM50 GCKR TRIB1 PNPLA3 MBOAT7 TM6SF2
Column: nihms-2125114.nxml-Table_2-Gene

Paper: PMC12758496
